Paper: PMC11929359
Gene lists read by software from the paper's tables and supplementary files (Rummagene). Names were converted to human gene symbols, whatever the organism studied; row order is not kept.

Column: 12891_2025_8528_MOESM1_ESM.docx-0-NR1H3
Genes (53): IRS4 AHR GH1 BMP4 SPARCL1 RBL1 NR3C1 MEF2D NAMPT SPOCK1 MIF STOM RORA SQOR CYP26A1 FOXC2 NCOA1 SREBF1 SP1 NR2F1 EGR2 EPAS1 SSPN PPARA SUCLG1 LEP GDF10 TNF KLF6 CREB1 BSCL2 INS SOCS1 PPARG BORCS8-MEF2B RBL2 IRS1 TGFB1 CNTFR KLF7 CTNNB1 PPARD KLF15 NCOA2 PLIN1 TWIST1 EBF1 CDKN1A IL6ST RXRA LIF MEF2C ZMPSTE24

Column: 12891_2025_8528_MOESM1_ESM.docx-0-ASIP
Genes (52): WNT10B TANK LPL CEBPB WNT1 STAT5B LPIN3 WNT5B GADD45B RETN AGT LIPE LMNA STAT3 STAT1 PTGIS CEBPA HIF1A AGPAT2 DDIT3 FRZB TALDO1 SOCS3 PRLR PNPLA3 NDN BMP1 STAT2 OSM GTF3A STAT5A CISD1 SCD SULT1A1 HMGA1 LIFR ADIPOQ GADD45A RXRG CFD NCOR1 LPIN1 DLK1 IRS2 CYP26B1 SFRP4 TKT CEBPD UCP1 FOXO1 WWTR1 ID3

Column: 12891_2025_8528_MOESM1_ESM.docx-0-CELF1
Genes (53): ALDH2 GATA2 FAS PCK2 ACAA2 BMP3 PCK1 ADIG FZD1 AIFM1 UBQLN1 NRIP1 AK2 MBNL1 LPIN2 E2F1 TOB1 AGPAT3 ACO2 NCOR2 TST IGF1 ABCB8 RARA ACADS MIXL1 RB1 GPAT4 GATA4 ACADL SLC2A4 IL6 DVL1 TRIB3 SERPINE1 UBC ALDOA PPARGC1A BMP2 KLF5 HNF1A GATA3 E2F4 ADIPOR2 ADCY6 ACOX1 ACLY MEF2A ACADM SMAD3 PLIN2 ANGPT1 STAT6

Column: 12891_2025_8528_MOESM1_ESM.docx-0-ANGPTL4
Genes (53): UCP2 SOWAHC CIDEA DDT DGAT1 CDKN2C COQ5 DNAJB9 COX7B DBT UQCR10 C3 DLAT BCL2L13 DRAM2 CHCHD10 CYP4B1 CD151 BCL6 UQCR11 ARL4A CPT2 CS CAT CMPK1 CD36 APLP2 ATP5PO CMBL DHRS7 DHRS7B CD302 DLD CHUK COQ3 UCK1 DHCR7 CRAT COQ9 BCKDHA ATL2 DNAJC15 COX6A1 DECR1 COL15A1 ATP1B3 CYC1 APOE BAZ2A COL4A1 COX8A ARAF CCNG2

Column: 12891_2025_8528_MOESM1_ESM.docx-0-ECH1
Genes (53): ITGA7 HADH VEGFB GRPEL1 YWHAG LPCAT3 RMDN3 UQCRC1 ESRRA ESYT1 ENPP2 IMMT JAGN1 LAMA4 ETFB FABP4 ELOVL6 IDH3G GPX3 FZD4 UQCRQ ITIH5 MTARC2 FAH GPX4 MGLL IFNGR1 ELMOD3 GHITM MIGA2 LTC4S MRAP GBE1 MYLK MTCH2 MAP4K3 MCCC1 ECHS1 ITSN1 ME1 GPAM MDH2 G3BP2 EPHX2 MGST3 GPD2 GPHN IDH1 HSPB8 IDH3A HIBCH MRPL15 NDUFA5

Column: 12891_2025_8528_MOESM1_ESM.docx-0-NDUFAB1
Genes (50): SLC1A5 NMT1 OMD PEX14 NDUFB7 SAMM50 POR REEP6 NDUFS3 PPM1B RETSAT SLC25A10 PGM1 PTGER3 SCP2 SLC66A3 SDHC NABP1 SDHB SCARB1 SLC25A1 PTCD3 PREB RREB1 NKIRAS1 QDPR PPP1R15B PRDX3 SLC5A6 CAVIN2 SLC27A1 ORM1 SOD1 ABCA1 REEP5 PHLDB1 SNCG PEMT PFKL PHYH SLC19A1 SORBS1 RTN3 RIOK3 PIM3 PDCD4 CAVIN1 PFKFB3 RNF11 RAB34
